Gene lists read by software from the paper's tables and supplementary files (Rummagene). Names were converted to human gene symbols, whatever the organism studied; row order is not kept.

Genes (60): A2M, AAMDC, AHSG, AKR1A1, APOA1, APRT, ARL3, ARPIN-AP3S2, ATP6V1E1, BPNT1, C3, CARHSP1, CCS, CNN3, DBI, ECM1, ENSA, FABP3, FABP5, FAM114A1, FGG, GLO1, GLOD4, GMPPA, GSTM2, HEBP2, HINT1, IAH1, ITIH2, KRT18, LTA4H, LXN, LZIC, MTAP, MTPN, NAPRT, NECAP2, PBDC1, PCNP, PDCD5, PGAM1, PHPT1, PMVK, PPA1, PPID, PPP1R2, RANBP3, RPE, SERPINB1, SERPING1, SNX12, SNX3, SUMO2, TAGLN2, TBCA, TCEAL3, TF, TMSB4X, TXNDC17, UBE2L3
Column: deaf203_supplementary_table_s1.pdf-0-Gene_symbol

Genes (63): ABHD14B, ADGRE5, ADIRF, ADPRS, APOE, APOM, ARHGDIB, ASS1, CAST, CLU, CMPK1, COTL1, CP, CPPED1, CPVL, CRK, CRKL, CRTC3, CSRP2, DDT, DUSP3, ECHDC1, EIF4EBP1, ENO2, FADD, FN3KRP, GC, GGCT, GSDMD, GSTM3, GYS1, HSPB6, IFI44L, IMPA1, KRT1, KRT19, LHPP, LYPLA2, NEDD8, NUDT4, OSTF1, PDLIM1, PEA15, PEX19, PGLS, PLIN3, PPM1A, PTRHD1, RBP1, RBP4, SELENBP1, SERPINA3, SERPINB6, SH3BGRL, SH3BGRL3, SNAP29, SNCG, STMN1, TAGLN, TMSB10, TPD52L2, UBQLN2, USP15
Column: deaf203_supplementary_table_s1.pdf-1-Gene_symbol

Genes (34): ABCF3, ADH1C, ADI1, ANKMY2, ARID1A, ATL2, BOLA2B, BORCS7, BPGM, C1S, C1orf198, C4A, CAPG, CDC42EP4, CDKN1B, CFI, CPB2, FABP4, FAH, FNTA, GALK1, GAMT, GTF2A2, IGLL5, ITIH1, KRT5, PAK3, PGK2, PM20D2, PSMG1, SERPINB9, STARD10, TSC22D1, TSTD1
Column: deaf203_supplementary_table_s1.pdf-2-Gene_symbol

Genes (60): ABAT, ABCB6, AGPAT1, AIG1, ALG8, ARL6IP5, B3GLCT, CCDC124, CDH11, CDIPT, CLTCL1, DAD1, DERL1, ENG, EZH2, FBXO17, GLG1, GOLM1, GPC1, HNRNPA1, LAMP2, LMF2, MAOB, MED1, MT-ATP6, NCBP2, NDUFS7, NOC2L, NUP160, OPA3, PIGS, PIGT, PLSCR3, PNPLA6, PRSS3, RALY, RER1, RPL21, RPL39, RPN2, RPP25, SEC61A1, SLC4A1AP, SMARCC1, SNRPD2, SPARC, STAG1, SYNGR1, SYPL1, TM9SF2, TM9SF3, TMBIM6, TMED1, TMED5, TMEM126A, TRAF3IP2, TRIM23, UTS2, YBX1, ZCCHC3
Column: deaf203_supplementary_table_s2.pdf-0-Gene_symbol

Genes (11): COL1A1, DDX47, EMP3, ERAP2, HSDL1, HTT, MRPL3, NOL9, RRS1, SLC26A11, UBXN4
Column: deaf203_supplementary_table_s2.pdf-1-Gene_symbol

Paper: PMC12675412
